Source: Rummagene, which extracts columns of genes from supplementary tables. Genes are given as human symbols even where the study used another organism, and not in the table's order.

Genes (17): ARNT, ASIP, ATM, CASP8, CCND1, CDH1, FTO, KLF4, LTA, MSC, MX2, PARP1, PLA2G6, STN1, TERT, TMEM38B, TYR
Column: hmg-2020-ez-00106_law_supplemental_clean_ddaa156.docx-5-Gene
Caption: three unrelated melanoma groups from Melanoma Institute Australia (MIA) and Princess Alexandra Hospital (PAH) (**Supplementary Material, Fig. S1**)  Click here for additional data file

Paper: PMC7566496
